Paper: PMC11758633
Gene lists read by software from the paper's tables and supplementary files (Rummagene). Names were converted to human gene symbols, whatever the organism studied; row order is not kept.

Column: Table_2.xlsx-Sheet1-Gene
Genes (10): ARRDC4, ATF4, ATP6V1H, CTSA, GUSB, LAMP1, MCOLN1, TFEB, TXNIP, XBP1
